Source: Rummagene, which extracts columns of genes from supplementary tables. Genes are given as human symbols even where the study used another organism, and not in the table's order.

Genes (7): CD14, CD38, CD4, CD86, CD8A, PECAM1, PTPRC
Column: DataSheet1.docx-1-Antibody_Name_1

Paper: PMC11961418
